Paper: PMC12765323
Source: Rummagene, which extracts columns of genes from supplementary tables. Genes are given as human symbols even where the study used another organism, and not in the table's order.

Column: main.nxml-Table_1-Gene
Genes (20): RPGR OPA1 CRB1 RPE65 USH2A CNGA3 RDH12 BEST1 CNGB3 GUCY2D PROM1 PRPF31 MYO7A CHM RP1 EYS RHO PRPH2 ABCA4 RS1

Column: mmc1.xlsx-Sheet1-Gene_Name
Genes (107): ALMS1 GUCA1A TTLL5 BBS2 NPHP4 FLVCR1 KIZ RP2 PDE6A ABCC6 RPGRIP1 BEST1 CLRN1 IQCB1 PEX1 RP1L1 CDH23 TRPM1 BBS10 CRB1 PRPF8 CNGB1 C1QTNF5 CFAP410 CEP290 PROM1 CABP4 MFSD8 MERTK IMPG1 COL2A1 RDH5 PRDM13 DRAM2 SAG RDH12 TIMP3 CHM SLC24A1 EYS FAM161A AHI1 TOPORS NYX BBS1 KLHL7 RLBP1 LCA5 PCARE NR2E3 RS1 TULP1 HGSNAT VPS13B CNNM4 RPE65 USH2A ELOVL4 CRX CNGB3 PRPF31 ADGRV1 PRPH2 NRL SNRNP200 ABHD12 IMPDH1 CERKL CEP78 JAG1 RPGR NMNAT1 PCDH15 IMPG2 MYO7A TSPAN12 EFEMP1 COL18A1 CNGA1 CNGA3 RP1 CACNA1F ABCA4 KCNV2 AIPL1 OPA1 RAX2 LRP5 PRPF3 NPHP1 CDHR1 BBS12 RHO MAK PRPS1 HK1 CLN3 CYP4V2 IFT140 GUCY2D OAT USH1C PDE6B CWC27 PDE6C SPATA7 KIF11
